Source: Rummagene, which extracts columns of genes from supplementary tables. Genes are given as human symbols even where the study used another organism, and not in the table's order.

Genes (5): SPECC1 USP36 SMG6 MYO1D SPATA20
Column: 12859_2020_Article_3865.nxml--Gene
Caption: we imputed methylation values for 309,165 CpGs in the tested promoter regions and identified **2**  DMC enriched genes that were associated with BMD or bone metabolismSPECC1SPATA20USP36SMG6MYO1DASB16-AS1

Genes (33): GNGT2 KCNJ12 DVL2 ATP5MC1 SLC4A1 CASKIN2 GPS2 FBXO39 CYTH1 SPACA3 FAAP100 ANKRD40CL VPS25 KRT15 TMEM94 DNAI2 C1QBP TMEM97 PEMT ITGAE LRRC75A SCN4A SMG6 MGAT5B TNFRSF13B ACE PLXDC1 CHD3 ABCC3 PFAS HOXB3 CARD14 SLC38A10
Column: 12859_2020_3865_MOESM1_ESM.docx-18-Gene
Caption: To evaluate the imputation performance of the MRM, we simulated methylation of **1**  Additional file 1. Supplementary materials (Supplementary Tables S1–S8, Supplementary Figures S1–S4)

Paper: PMC7708217
